Paper: PMC8386756
Source: Rummagene, which extracts columns of genes from supplementary tables. Genes are given as human symbols even where the study used another organism, and not in the table's order.

Column: Table_5.docx-0-GENE
Caption: Strand cDNA synthesis kit (Thermo Fisher Scientific) according to standard procedures. All the primers (**Supplementary Table 5**)  Click here for additional data file
Genes (17): ACTB CCL20 CCL26 CPT1A FABP3 GAPDH GSDMD HPRT1 HS3ST2 IRF7 MGLL NNAT PEX11A RPL32 SOD1 TOLLIP TRAF2
